Paper: PMC3457050
Source: Rummagene, which extracts columns of genes from supplementary tables. Genes are given as human symbols even where the study used another organism, and not in the table's order.

Column: v1.xml-Table_2-Markers
Genes (29): ITGB1 ITGA1 NGFR PROM1 CD80 CASP3 PTPRC VCAM1 PECAM1 CD34 CDH5 SOX2 ITGB4 SELE NT5E CD44 POU5F1 ITGB3 NANOG MME ICAM1 KIT MCAM CD14 TFRC THY1 ANPEP NCAM1 ALCAM

Column: v1.xml-Table_3-Markers
Genes (24): ITGA5 ALCAM PTPRC ITGB2 CD14 CD58 NANOG CD44 POU5F1 ITGB1 ITGAV CD9 KIT FZD9 ICAM1 CD19 PECAM1 CD34 PROM1 CDH5 NT5E ANPEP MME THY1
